Paper: PMC391370
Source: Rummagene, which extracts columns of genes from supplementary tables. Genes are given as human symbols even where the study used another organism, and not in the table's order.

Column: 1471-2431-4-5.nxml--50_human_fibroblast_samples_22
Caption: is found consistently in experiments representing the two current microarray methodologies, Affymetrix oligonucleotide arrays [2**1**]  Ten genes that have expression profiles most similar to diazepam binding inibitor, DBI, in two large-scale microarray expression profiling studies, as quantified by Pearson correlation coefficient r (the top 10 neighbors of DBI are shown for each sample set, corresponding to r > 0.73 for the fibroblast samples). Genes that are mentioned twice refer to two independent clones on the arrayDKFZP564B167IDI1INSIG1UAP1FASNCYP51C6orf34SC4MOLSORD1SYBL1
Genes (8): EBP, FADS1, FDPS, H2AZ2, HMGCS1, INSIG1, MSMO1, SQLE

Column: 1471-2431-4-5.nxml--Unnamed_2
Genes (9): CYP51A1, FASN, HEBP2, IDI1, INSIG1, MSMO1, SORD, UAP1, VAMP7
